Paper: PMC12809120
Gene lists read by software from the paper's tables and supplementary files (Rummagene). Names were converted to human gene symbols, whatever the organism studied; row order is not kept.

Column: can-25-1001_supplementary_table_1_suppst1.docx-0-Gene
Genes (15): CDH1, FNDC4, VIM, ZEB1, SNAI2, CD24, CD44, KLF6, CCAR1, CD274, IL34, SNAI1, CDH2, CCL5, BHLHE40
